Paper: PMC6851010
Source: Rummagene, which extracts columns of genes from supplementary tables. Genes are given as human symbols even where the study used another organism, and not in the table's order.

Column: WJSC-11-920.nxml--Family_gene_symbol
Caption: Recently, small molecules that can target specific bromodomains have been extensively developed[**6**]  Negative correlation between combined expression of cancer stem cell markers CD133, CD44 and CD166 and epigenetic readersMethylated DNA bindingMBD3ZBTB38 (Kaiso family)Histone bindersBromodomainsBRD7Zinc finger, Plant Homeodomain (PHD)-typeING1, ING5PHF20PHF14PHF5ADPF1Tudor domainTDRKHWD40 motifEEDOther cofactors of epigenetic complexesDPY30WDR5TADA2A
Genes (11): BRD7, DPF1, DPY30, EED, MBD3, PHF14, PHF20, PHF5A, TADA2A, TDRKH, WDR5
